Paper: PMC9297641 (part 10 of 92)
Source: Rummagene, which extracts columns of genes from supplementary tables. Genes are given as human symbols even where the study used another organism, and not in the table's order.

Column: 12920_2022_1306_MOESM3_ESM.xlsx-GO_gene_sets_used_in_the_GSEA-Unnamed_45
Caption: Additional file 3. GO and KEGG gene sets used in the GSEA
Genes (2330): IL1RAPL1, ADRA2A, MEF2A, TAF1, PDE6B, WNT10B, COL9A3, EXPH5, RAB11FIP2, TNFSF12, RAPSN, ECH1, ACTA2, FGF19, GHSR, MME, MCM8, GRN, PASK, FXR1, EPHB2, NAP1L3, GLA, FLNA, NUP54, APH1B, GBA1, NEDD4L, MAPK10, JUP, POT1, TRAF7, IARS2, PRKCQ, PLSCR2, SMARCA4, IL11RA, GPAM, MAP1B, TGFB3, PPOX, PKD1L1, MED4, ARRB1, TRAIP, DCN, HBB, VPS18, CR1, TGIF1, PSEN2, CAT, RPS17, EXT2, ZNF143, DUSP6, XRN1, SYCP3, DBN1, WWC1, FUT4, CLN3, IL18, HTRA2, CDY1B, RAB18, UGP2, NR1H2, CHMP4B, MRPL39, RHOA, NAGS, IL12RB1, MAFF, PRKAR2B, LAMP1, PDE6D, CRY1, RP1L1, C3, SCRIB, VPS72, ALG12, ST6GALNAC6, SFRP1, ILK, MRPL10, ACAD9, CCL5, COQ9, BRCA1, LEPR, REST, CKS1B, ERRFI1, MINK1, PER1, KCNQ1, STAT1, NHERF1, SLC11A1, HIF1A, MTA2, DFFA, CPNE1, ACTB, NDUFA1, WDR37, RPS23, PDK1, OTUB2, MAFG, HSD17B8, NFKBIL1, PKLR, MYF6, EFTUD2, SOCS1, ERBB2, DNAJB2, BMP1, DLX2, SMURF1, PREX1, SLC5A3, ALOXE3, GPC4, SCFD1, VIL1, IL5, MPO, LRTM2, NPFF, ANKRD6, HECW2, BCOR, PES1, INPP5A, PSMD5, TRIP12, ALG14, MAF, SNRPB, IRS1, TMIGD2, ADAMTS1, SMOC1, PEPD, SNRPC, TMTC3, F5, CYP7A1, TMPRSS7, SEH1L, ERF, PPP1R9A, CEP250, GATA3, TNIK, PSMA2, HLA-E, GALE, FANCB, GTPBP2, CCND1, SLC12A2, ZFPM1, SCNN1G, YWHAB, RND1, ABCC9, ASH1L, CPT2, MDM4, UBOX5, CD19, ANKRD17, RYR2, FDX1, PSMC3, SLC6A12, HSPB1, RBM18, CSDC2, TNKS2, CYP4V2, MIS12, NDUFS8, NDUFV1, ARRB2, SHC1, BMP7, ZSCAN4, EZH2, PIN1, GSK3A, FBN2, ITGAX, NOL3, SNX14, MEN1, HTR7, CLTB, DCTN1, GDI1, BCCIP, IRAK4, AHCTF1, LMNA, PDE4B, PTPRC, PPP3CA, RPL38, OR8K5, CNOT12, B4GALT3, RPL22, RPS19, DDIT3, LDLR, IL4, STC1, DHRS3, NLGN4X, FBXO38, BTK, SELP, NODAL, COX7B, LRP3, ECE1, NDST4, TFRC, MAN1B1, COLEC11, RPS26, FGF13, PARP4, NDUFB11, TRIP13, SLC35E3, TP53BP2, BMPR1A, NME2, RPL24, OCRL, NUP133, RFX3, CHST11, TRRAP, PDK3, HOXB5, KRTAP21-2, ACSBG1, VPS37A, RPLP1, NFKB2, SERPINB7, CNTN6, CDH1, BAIAP2L2, PCCB, POR, ALPI, PYHIN1, WDFY3, IFT57, F11R, IL1B, ANK1, TPM4, LRRC15, BAG3, PPARA, LILRA4, TMEM106B, BTG2, ZDHHC11, USF1, PRDM5, FANCF, GTPBP3, ELOVL4, APOBEC3G, DTL, CXXC4, MAPRE1, TLR4, CLC, NTSR1, MRPL53, TBL1XR1, GATA2, ZDHHC9, FZD3, GTF2H3, MPV17, INHBB, PPARG, CYP21A2, GPC6, RIF1, EPB42, RPS28, HDAC4, ALG9, SNTA1, MMP1, ZFYVE27, SLCO2A1, TOPBP1, IVNS1ABP, SMPD1, STK36, NSDHL, USH2A, XRCC3, SENP6, NKX2-3, SMPD2, DNM2, MAP2K1, POMC, CAMK4, SLC39A6, VPS13B, TUBB, GALNT2, KRT7, BCL3, SPI1, SPO11, HIPK4, GJB3, MMACHC, TJP3, BMF, ZBTB38, MMP9, INPP5F, DCTN3, ANGPT1, CUL3, IL1R2, ING5, LEF1, STAT3, TNFRSF17, HPX, ARHGEF2, DONSON, COG7, LDLRAP1, SLC8A3, ITGA5, GPR132, OFD1, NUSAP1, CLCN5, FH, P2RX1, TMTC2, MTR, PLK3, BBS2, MDK, SLC9A1, RAB11FIP3, MAPK1, ALDOA, PKHD1, WFS1, KIF7, CNR2, ABCG5, EMX2, SETBP1, PIK3CG, LBR, RPP21, PRKDC, CTLA4, YY1AP1, NDUFS3, BLK, PDCL3, SCYL1, PRKACB, SCARB2, DBNL, GADD45A, NTRK2, RPL35, TERF2, SNX10, C11orf65, SCT, CDC6, CBS, IL1R1, IL23A, NCOA4, TRPV5, AGPAT2, WNT11, NEFH, CLDN18, HOXD3, ADAMTSL3, ADNP, CLCNKB, IL10RB, EDN1, PDGFD, EREG, DDX11, EIF2S1, FCGR2B, OPA1, FANCA, TINF2, SP5, SOX8, HACE1, GRIN1, CCDC8, STXBP1, RPL10A, PRKAR1A, TCF4, CPT1A, PRPF19, FANCC, TAP2, DGKZ, BCL2A1, SERPINE1, PIGH, CD3E, ADAR, NCBP2, IFNW1, TIMP2, EXOC4, ATP2A1, PDK4, UTP14C, ITGB4, SEMA3A, COX5B, MTX2, MYC, NSD1, RTN4R, ERCC3, COL5A1, SYT9, CUL4B, HOOK1, AP2A1, CCDC47, CLSTN3, OTUD6B, CHN1, MTRR, RTTN, TMEM126B, PLA2G2A, CEP55, PALLD, TPM3, COL11A1, POLRMT, ZNF687, NF2, POGZ, CTH, PPP2CA, CLOCK, RSL1D1, SNAP25, ST3GAL2, M6PR, CCL19, SNX5, PPP1R3D, PPP1R15B, GGA2, PARP1, SNX2, ALB, PKD1L3, TPR, EFHB, NTRK3, NEK1, NDUFS4, IL16, BRF1, LGALS9, MRPS7, PARN, MX2, BMPR2, PTCH2, TP53BP1, CNBP, MTM1, PLCE1, ARMC5, BAK1, FAT4, NANOS2, DHCR7, SUDS3, RAPGEF1, CDCA5, TGFBR1, RIGI, EPHB4, ADCYAP1, FANCM, CNOT7, ZW10, SLC4A11, ABCA1, PRNP, GATA5, KIT, IL6ST, STX16, FLT4, MRPL35, DGCR8, MASP1, DUS1L, ITPKC, GPSM1, AMPH, PHGDH, STX12, DAZ3, DUSP26, EEF1A2, CEP57, BCL10, TLX3, CD1D, ABCA3, HLA-DRB4, CPS1, PSMC3IP, ADIPOR1, PPIA, TMEM38B, NDUFV3, TGFBR3, AP3M2, CLN8, TDG, GATAD2B, GNAI3, CYFIP2, PROP1, BDKRB2, BCS1L, CENPF, ANAPC4, IFNGR2, CD300A, CST4, AKR1B1, LRRK2, PQBP1, RAD51C, ITPR2, NPHP1, DEAF1, TMEM67, PCYT1A, ATP6V1B2, IKBKB, H6PD, PYCR2, SLC27A6, RIMS2, BLTP1, TSC1, NPLOC4, MMP14, MAPK3, MUC1, PKD2, SCNN1B, STK11, RAI1, PTPRJ, ID2, SLC22A5, COQ2, GPI, SPRED2, CSNK1E, ITGA3, TNNI2, SMAD7, PLSCR1, CYP11B2, ANKH, BACH2, VPS4B, RSAD2, MITF, WARS2, CRKL, ATP2A2, HDAC1, RPS6, PSMC1, GMPPB, SLC6A2, LAMA3, HOXD13, PLCB3, ERN1, E4F1, FLNB, ATP1A1, HPN, PIGG, PHB2, ODAD4, DLG3, UBE2L6, TOP2A, SLC45A1, SLC35A1, CC2D1A, CDKN2A, GAA, TUBGCP2, HLA-DPB1, F2RL3, GTF2A2, EMD, PHOX2B, SETD1A, B3GAT1, ATP1A4, TFDP2, ADORA1, EGFR, TRIAP1, AP1B1, FIS1, MCM4, ERCC4, AKAP8L, SHROOM4, SPINK2, PIK3CB, BOK, TPPP, SLC16A13, LCMT1, CACNA1A, AURKB, GNAT2, PRDM8, MRPL9, CYP2C19, PSMD7, GNPTG, GFM1, CEP290, HLA-G, ERCC6, MYLK, TBC1D12, PDXK, LGALS3, RLBP1, ATRX, FBXO31, UBE2S, RPL30, CIROZ, ZDHHC6, RHBDD2, PPP6C, HGF, BBS1, NEDD8, MAPK15, ATP6V1A, ANXA6, SREBF2, CASK, MEF2C, CSK, PCBP1, B3GALNT2, CD274, KRTAP10-8, FEN1, PDPK1, ZNF580, MSH2, TF, ARHGEF18, PSMA6, WDR48, PSMA4, TOMM7, RGS4, TXNRD2, PTPN2, SKI, PTPRH, MLLT3, SPAG16, BRSK2, TWIST1, BNIP1, CLCF1, EIF2AK4, SOAT1, KLHL21, ANGPT2, VAMP2, NT5E, GSTA3, LRRC8C, FOXF1, KCNA1, ATP6V1H, INS, HSP90AB1, ORM1, SHH, RFWD3, IDH3G, PDGFA, CRELD1, KLHL7, TMEM107, SLC41A1, SPOP, LCP1, KIR2DL4, FOXK2, DDX6, PANX1, PMFBP1, RNASE11, IRF4, SENP2, ZP3, ARID2, RNF43, ESR1, NOTUM, RPL10L, CLTC, HBA2, NUP62, BAX, IL27, MFAP5, FOXP1, ATP1A3, POLE, DYNC2H1, PDE4D, EPS8L3, KCNQ3, OPRM1, RNF180, LMX1B, SMARCD2, VPS11, NDUFA12, TNFRSF1A, BSN, CYP19A1, ATF6, UBE3A, TNRC6A, UNG, KCNJ2, CYBB, TXNL4A, ROCK2, NFYA, PPP2CB, MCL1, TLR7, PRDX6, SDHD, NAPB, NONO, B4GALT1, ARHGEF10, PCBP2, ARL8A, GOT1, GABRA2, TYSND1, CD99L2, RFC2, PITX1, POLR3H, KRT6A, DHH, PRKACA, TBK1, PTPN11, CNTFR, MKS1, MLYCD, TMF1, RAP1A, DSCAM, JAK2, PTGS2, HEY2, RAD1, NQO1, VPS37D, IKBKG, CHMP2A, RASA3, UBB, FKBP1B, SLC26A11, COPZ2, SGTA, PMPCA, BIN1, CHST10, COL11A2, DRD3, RARB, GRB2, PUS1, EPHB1, KRT9, HSP90AA1, AGXT, GFI1, SLC20A2, NDUFB7, DDX5, RNF135, TMC8, PIK3R1, POLG, NDUFS7, CR2, SMAD3, COL4A1, PRKCH, DNAH17, ALDH4A1, GSK3B, OSBPL8, CLCN6, MR1, KRTAP13-4, LIG4, PSMD12, PPFIA3, PHF1, NKX2-6, SUPT7L, LOC102724197, RAB8B, SLC5A5, CHPF, RHOT1, NDUFV2, SLC4A8, CTSH, BMP5, ACSL3, KCNG2, DYNC1I2, DYRK2, PLEKHF1, TRMT5, XRCC5, GFRA2, LIPE, TFAP2A, LIPC, TDRD9, SEMA4C, PIGS, DMPK, ARHGEF19, MUC20, NR4A2, FBLN5, ACADS, CBL, PHKG2, BBS7, ADRA2C, SCP2, AXIN1, ATP13A2, SPAST, CD34, FTSJ1, LSM11, HADHB, ADIPOQ, VAC14, MRPL18, GPR3, NRP1, NARS2, KLK7, GSN, PPT1, CHM, TAX1BP1, MRPS11, IFNA21, ADRB2, HTR2A, ATP2B4, PIR, CCDC66, TAGAP, JDP2, GNE, KDR, PXK, PLCG1, PLK4, CFTR, BRAF, CAV1, TBX3, MTNR1B, ODC1, ITGA2, NELL1, MYO1B, GNG2, STAC3, GNAI2, SMCHD1, F2RL1, PLA2G2E, KCNE1, SIX5, CYP26C1, GRIN2A, RAB3A, GBA2, SEMA3C, SMO, CPLX1, TRPV4, COL4A3, COX4I2, CFLAR, CHEK1, RIPK2, RDH5, L1CAM, LIME1, NGLY1, DCLRE1C, NOG, TNPO1, POLG2, POLE3, SLC30A9, PELI1, PFKFB2, PLEK, ANKRD16, PRDM9, PMM2, LIG3, IRAK1, XRCC2, SYT11, CCKAR, PEX13, COMMD1, AXL, SLC1A5, IFNA16, DDX3X, SLC25A12, KIF5C, DDX21, PTK6, EPHA4, GATAD2A, TGFB1, CYP27A1, MCCC1, TAP1, GRHPR, SLC9A4, XCR1, TTL, WWOX, RAVER1, PGLYRP3, MST1, CNOT2, ENPP1, IL6, HERC2, UBTF, DHX33, VPS13A, ATP8B1, SLC6A9, FRMPD4, PEX3, FPR1, ITGAV, PPP2R1A, MBTPS2, CRIPT, PGM5, GLRX, CD3D, BIRC5, CEACAM1, ARF1, RAET1L, YWHAH, TAL1, SLC25A11, FOXP3, PPID, ITGA4, OPRD1, STRN3, MYADM, TIMELESS, ITGB2, SYK, POLA1, TRNT1, RAB33B, NOS3, RYR3, ALDH18A1, MBTPS1, GATA4, TREX1, ICOS, CD80, APOBEC3F, ATP10B, AHR, PDGFRB, FMNL1, ARNT, RALA, CKS2, METTL5, DLL1, IDUA, ITGA7, MAFA, GTPBP1, HEMK2, DVL1, SNCA, OR7G1, MSH3, PHPT1, IFT80, PHLDA1, PTPN12, SMARCD1, NAT9, VKORC1, FARS2, FBXW11, CLIC6, HESX1, ARC, PNPLA8, USP28, MMP8, NCBP1, LARP7, COL19A1, KCNAB2, INPPL1, MRPS10, PTPN22, COL1A1, CASP8, NFIX, TTC19, NF1, CD244, MAPK14, XRCC4, EPB41, JAG1, CSNK1A1, GTF2I, EIF4EBP2, MLH3, GCG, SESN3, PSMC4, CLEC4C, SOX10, CLDN19, LGMN, MACF1, TRIM25, EVL, GMNN, NEIL2, MYO9A, ATP1B1, AIFM1, GDF15, CANT1, CBLB, NAV1, ACTG2, CTNNB1, HTR3A, MTF2, RYR1, PPM1B, CDK5R2, MYH7, BLM, UXS1, DNM3, FOXJ1, PMS2, SORT1, SERPINB9, CTSL, HOXB1, BBS12, PSAP, FAS, SLIT2, P4HB, TJP2, ERBB3, COL1A2, PRPF31, ANXA1, TRIO, TLR9, TXK, ROCK1, SIRT7, RNF152, ORMDL2, ING2, CHST3, USP46, RBBP8, SLC29A3, ANXA11, AKT2, PTPRA, CACNA1B, CD5, HLA-DPA1, ACTN4, DNMT3B, SIRT1, EPB41L4B, KLF5, TBPL1, PECAM1, PAX2, WAC, LIPT1, C1R, EFNA1, SET, HCK, NIPBL, PPP1R15A, SMAD1, RPS24, ABCD3, ADAM17, CLEC7A, DYNLL2, GDF5, SPG7, ENG, HPS1, SLC25A13, HEXIM2, BMP2, HLA-DQA1, PAF1, SMARCB1, DYNLL1, PTEN, STXBP6, CCNT1, TAB3, NBN, IFIH1, TUBD1, BBC3, HADHA, TFDP1, COX10, CLCN4, CMKLR1, TPM2, CLASP1, AMACR, SLMAP, TREML4, MYF5, SH3BP1, HSD17B4, KCNJ16, GBP1, SCN10A, OGT, AKT1, IL18BP, CAV2, CDC42, ANXA9, SFRP2, MAP3K8, TRAF6, FBXO6, BBS4, VCL, WASF3, HSF1, MLH1, IRF6, VPS13C, KPNA3, GALC, MAGEL2, GLRA1, GNPAT, PAXIP1, ACAD11, GNA11, STX17, ARMC9, IRAK2, FYN, MECP2, RREB1, OR8B12, ADRA1A, PF4, POMT2, ACACB, PHEX, SCARB1, TLR1, MAP2, PHKA2, EEF2, TERF2IP, DSC3, SMARCAL1, MT1F, TGFBR2, PIAS1, SLC26A2, RPL23, CCDC22, CASP10, SOX4, CLTA, DUOX1, SLC22A4, PALS1, NAPSA, TEK, NPR2, BCL2, EMP2, DUSP19, UFC1, COQ5, TYROBP, MYH3, CHD7, HOXA5, DIAPH2, TRAPPC2, CDK4, CTSO, MASTL, SPRED1, PINK1, ASAH1, NRL, SIAH2, ALOX15, KCNN2, ADH1B, GPT, AZIN1, GK2, HK2, USP24, PIGN, USP36, MRPS2, BRD4, AUTS2, NUAK1, ZNF540, TBL2, RHBDD1, KCNH6, PRR7, NOTCH4, RPL8, APOC2, HDAC3, NUBP1, IGFBP7, AP4S1, TMED9, ACD, SCN9A, DAD1, CLEC4A, EXT1, CCL14, CLCN3, MEGF10, TRUB1, ASXL1, EAF2, IFT52, FABP1, FBXO22, METTL1, XRN2, PLA2G2D, PFDN2, PLCB4, RAB38, DDR1, BPI, SRD5A1, SURF1, BFSP2, CREBBP, ABL1, HMGN3, ENPP7, TFE3, GSTK1, CDC20, PLCL1, L3MBTL2, PEX10, PTPN1, SPHK2, LCK, STK39, CDC14C, PCSK4, PACSIN2, CTSK, AGER, MAN2B1, CSNK2A2, TGFA, LRP6, POLR2J, TSPAN14, CXCR4, LMO4, RAB3GAP1, NAGLU, AGA, HRAS, GUCA1B, BLZF1, CLIC2, RPS3, COL2A1, PPP2R3B, ATP6V1G2, PRKCI, PDE9A, ESR2, PEX5, SNRPB2, GAS6, RAB41, ZAP70, KIF5B, HMGB3, GCNT2, OSBP2, GNAQ, TSPYL5, TTN, SLC6A4, PHB1, CIC, WDR19, HSPD1, XPR1, LMTK2, JMJD1C, TNF, SLC7A8, ORMDL1, CCDC40, GAPDH, PEX16, FZD5, NLRP1, DNAH1, ZFP36, CREB1, CYFIP1, DAG1, MTPN, PSME4, GOLGA8B, CARD8, PSMB7, DICER1, NDUFA7, FBN1, LSR, TRDMT1, ADA, DPP9, P2RY12, TREM2, DBI, RAB21, DR1, ADAM23, IL12A, GTF2H1, PPARD, CNOT1, CDKL5, MTCP1, AASDHPPT, HFE, GTF2F2, CD40, TNNT2, CNP, SPTB, LMOD3, TSSK4, FAM111A, SPAM1, CD28, TNFSF15, CBLN4, JMY, PTPRS, FHL1, ELN, LRP1, SMARCC1, TAF4B, SLC34A3, JARID2, ATP9B, SYT5, PPP5C, SOS1, IKZF3, DDX19B, ZBTB16, NR2E1, FLCN, TBC1D20, CAMK2D, SHOX2, INCENP, IQGAP3, NME1, PIK3R4, ARRDC4, ATP10A, OR11H4, PPP4R2, E2F4, UPF3B, QDPR, PLK1, C4A, SLC2A1, TNFSF13, RPGR, ARSA, TRIP11, SPRR2G, MKKS, CLEC4G, MCEE, TMIE, SRCAP, CCR2, PDHA1, SLC7A10, BUB1, ATN1, ADD1, SWAP70, GLS2, SP110, SUCLA2, FBXO7, PCBD1, CCBE1, SOX18, IL10, TMEM126A, DAB2, DCP1B, MYO7A, SEMA4A, SPIRE2, NGFR, EIF4G1, PIK3R2, FGF9, RPL26, PEX19, TMEM37, IDH1, GFPT1, SH3BP2, SGPP2, FUCA2, ARL13B, TYMS, SLC31A2, ATM, GSTM2, GPRC5B, BIN3, PRKAA1, RSPO2, OPLAH, NUP205, UHMK1, DRC4, SIX3, RETN, NOVA1, ATXN1, SURF6, KLF15, CCNE2, HSPA1A, PAFAH1B1, SLC27A1, PJA2, CIB1, PRRT2, LRRC19, TRDN, CD36, PAWR, ARHGAP4, EOMES, SERPING1, MYCN, ADAMTSL5, SPARC, JPH2, RPS6KA4, SMAD2, DYNC2LI1, RPL13, AP2M1, PSMB9, TNXB, MNS1, DNAJB9, GNAT1, VEPH1, DHX36, ATXN2, PDE6A, VAV1, S100A14, PPM1H, RHBDF2, RELA, MYH9, JUN, EVPL, SEMA3E, POLR2H, PELO, PSMD3, GFI1B, UBQLN2, NMNAT1, PEX26, TMEM98, PAK3, SPRY4, ANG, POLR2F, HSPA1B, DEFB118, SUPV3L1, ALDOB, ATF2, CFHR2, TCIRG1, EDNRB, PSMC6, CYP11A1, SFTPC, SOS2, RPL5, NPY2R, TXN, RB1, ENPP3, DNAJC3, CACNG4, EDAR, KCNJ15, PGLYRP1, MRPL20, GAS2L2, PAK2, HTR1E, DLG4, PNKP, PVR, SRC, SEMA3F, APC, RELB, ARHGAP26, CNGA2, GLB1, SS18L1, RBPJ, PIM3, SLC35D3, GPC3, PROCA1, IQSEC1, TAF7, SNRPN, CPEB3, ATF4, POU3F4, NEURL2, SLC18A2, GRAMD1C, LILRB4, GPR101, CHMP2B, CHAT, PRKG1, BACE1, SLC6A15, KIF11, TAF9, FAM89B, LIPA, HDAC2, CHFR, FBXO5, XAB2, MYOD1, RNF146, DRD5, TBX19, APOA1, RPS21, VCP, TLN1, ATR, WRNIP1, STK38, ZSWIM6, XYLT2, DOCK8, HEY1, DCLRE1B, POMT1, AEBP1, PPP2R2B, PPP1CB, PIK3CD, NKX3-1, ZDHHC7, KCNIP2, MSH6, RNASE10, BSG, TMSB10, LRP5, AP1M1, MCFD2, PPM1K, HK1, WDR35, CDKN1C, AHCY, IGF1, OR1N2, BCAT1, GHRL, CLTCL1, CPNE4, PROK2, IGF2R, SDCCAG8, PLA2G4A, IL31RA, TRIM9, GTF2IRD1, LRBA, C2, IGHMBP2, KIF22, CLDN15, BRIP1, HMMR, IRX1, AKAP13, HMGB1, PCDH19, NXT1, BGLAP, OSGEP, LSS, SMARCC2, FAP, MYOC, TMC4, SLC7A7, SNRPD3, HTR1A, SLC8A1, PLS1, KMO, KIF1B, SLC11A2, CUL1, UPF2, UBE2J2, ANXA3, ACTL6A, HSD11B1, TGM3, GAD2, C1QTNF8, EGR2, ATP7A, SDC1, ABCB4, TSPAN12, TRIM37, COPS7A, GBE1, BCL6, DOCK1, PLAA, P2RY10, MYOT, ZNF408, GAK, CEP164, GSC, TMEM43, NXN, INPP5D, TEAD2, PTK2B, MYO18A, CACNA1H, HINT1, PPP1R3A, P2RX3, EIF2AK1, MYOCD, NDP, LRP8, IL7R, HSPA2, GNG12, HBA1, CALM2, IQSEC2, PYGM, DNAL1, RBMXL1, VEGFA, OTOP1, TAF10, SDHA, FGD4, ZMPSTE24, OR2T12, KIAA0753, RAB35, IMPG2, MYD88, SMPD3, SLC25A22, KCNJ10, DACH1, EVC, HP, SBDS, RPL15, PPP1CA, STAC2, ABAT, PTN, FKBP6, NDN, TBP, OVOL2, TWSG1, PAK1, DUSP3, EIF4EBP1, SLC16A2, RPL31, ZBTB7B, ID3, RNF133, INSR, FXN, TRAK2, CAPZA1, LHX4, SMS, SLC6A13, LY96, IMPDH2, FOXJ2, ACP1, ETV6, FKBP4, AAAS, TPCN1, BCL11B, CNN2, STXBP4, PLP1, SDHB, HMOX1, ICOSLG, YWHAG, GPC1, SON, HYAL3, ARL2BP, GBF1, NCF1, C19orf12, EP300, OVGP1, GALK1, GPR35, NLGN2, PARK7, CCT5, CLASP2, ECD, CCL3, HLA-DOB, ELF4, DARS2, EIF2B2, GDF3, HNF4A, DAPK3, UFM1, MSTO1, LRP12, BPGM, LAG3, BMP2K, HTRA1, ATP6V1G1, ISG15, PPP3CB, ALDH3A2, ABCC6, B3GALT6, MNDA, LEMD3, OR4D5, TFIP11, PRSS8, ASMT, EPHA8, FOXE3, FIBP, FKRP, RPA1, DNAI2, STS, AP4B1, NSUN6, DCX, NLGN1, CBR4, ALAS2, ZFAND2B, THBS1, PI16, SEMA5A, ACADM, SCO1, IFNG, VWA1, MAK, PRKAG3, CST7, AMHR2, BTLA, PURA, NEK10, CNKSR2, GDNF, BNIP3, AIRE, AHNAK, SKIC2, UCP3, SCNN1A, DOT1L, TACSTD2, DDB1, CD14, ABRA, CARD9, CCL2, CSPP1, ZFP36L1, GCNT1, GPR55, SIRT2, ACLY, EPHA3, LRSAM1, PTPRO, APP, VPS39, PLEKHG4, NKAP, CLDN1, SNRPA, PLD1, PHLDB1, SEC23A, HS6ST1, IQCB1, ACTN2, FES, PLA2G6, DCP1A, BUB1B, BRD2, PRKCG, SOCS2, IDH2, PRELID1, MAPK7, DPM2, TSPO, HPD, SIN3A, PSIP1, SYNE1, KLF4, ITCH, SLC26A5, CLIC5, BCL2L1, SFXN4, SEC24C, LIMS2, RIPK1, DLC1, ARID4A, HIRA, TRAPPC6A, ALAD, RPL35A, ZNF205, CDK10, NSUN2, NDUFC2, PITX2, ATAD3B, AIF1, TP53, DPEP1, DRC2, PLA2G7, PLXND1, FOXH1, PEX1, SEMA6D, GSTZ1, BAP1, FADS3, CSF1R, SNW1, P2RX4, DCC, CNOT4, MTHFD1L, KCNJ8, EN1, ISG20, CRHBP, SASH1, MRAS, NPR1, PLEKHH2, CD81, CTNNA2, MAPT, NOTCH1, NTN1, CABP4, GLI1, GLI3, DRD4, GAL3ST3, PLCG2, LMNB1, MRPL52, MORC2, PSMB8, TSEN2, SUV39H1, DTNBP1, SERPINI1, MSN, DVL3, MRPL13, FGF5, CYP1A2, NLRP3, CTDP1, ATXN3, EBF3, CDK5R1, AP3B2, LYN, SH3RF2, NSF, HLA-DRA, SNAP29, NOS1, AIPL1, LAMB2, GREM1, HLA-DMB, PCDHGB1, ECT2, CAMK2B, NCK2, CAMSAP1, POPDC1, FRAS1, ITGB5, OTUD7A, MRPL16, LRRK1, ITGB7, IL21, SLCO3A1, CTNS, PTX3, RPL18A, FCER1G, REEP6, VPS33B, RET, FBXW5, STAB1, DOK2, MNAT1, HMGCS1, BLOC1S1, GABRA4, GDF7, SMAD4, CNGA3, ARHGAP5, POLE2, FGFR4, GNRH1, UPRT, ANTXR1, DTX1, AGRN, NDUFB10, LEP, RNF128, THOC1, PROKR2, CRK, PCOLCE2, TBCD, SOD2, PRF1, RASSF1, AKR1D1, IFRD1, APOA2, SSTR2, PLN, ALG3, TNRC6C, SLC1A2, DKKL1, GJA5, FADD, UROS, DNAJC7, FOS, POLB, XPNPEP3, NHS, HABP4, NUBPL, C1QC, EIF4ENIF1, KCNAB1, UROD, CSHL1, TBC1D13, MUSK, AHI1, TNNI3, ITGB1BP1, HEXB, GRB10, HLA-DQB2, IFT140, GOPC, PRKCD, MRPL37, B4GALT7, BCR, WDR73, EVI5, PNCK, P4HA3, GSS, FGA, LPIN2, DNAJB11, TTC8, KIAA0586, PKD1, UBE2U, ANTXR2, NEDD9, PMS1, FECH, FGF23, ATP1B3, SLC2A4, FFAR2, PIK3CA, ASPH, CAV3, GPR143, RNF26, CCDC63, DAXX, GTF2F1, CDC50A, ALOX12, GABRG2, GAS1, PDGFB, PPP1R13B, CTNNA1, ABCC2, NOAZFP, NCF2, CASP1, SP3, CD38, BEX1, TMEM123, POLH, STK4, RAB1A, MTHFR, KCND1, EHMT1, MYO1A, HLA-DRB5, IRS2, CNGA4, PEX14, RAC2, AP3B1, TIE1, PDE3A, CDT1, SLC2A9, LRRTM3, RPS6KA3, LFNG, COX15, DUSP2, RUNX3, KRTAP10-6, TPK1, AK2, ERCC5, MCTS1, SIRT4, PDIA3, MAD2L1, RPS4Y2, GOSR2, KRAS, SETX, IGF1R, SLC28A3, G6PC1, TERT, GAL, TNFRSF10B, ALG11, UBE2A, EPHA1, HLA-DRB1, SPTAN1, FGB, DMXL2, EFNA5, GP1BB, GNAS, GYS1, BECN1, ARSG, CCRL2, PCNA, SLC39A8, CCR7, WDR26, ETFDH, TTC21A, KCNS1, TNNT1, ADAMTS13, GORASP1, IRF2, OR4D6, CYP4A11, RAB23, RBBP4, ITGB1, GLS, MMP2, CNOT10, SLC12A5, RUNX2, TGFB1I1, CAD, PLA2G3, TRPM4, ETFB, MYO1C, MAP1A, SPTBN1, SHANK3, BIRC3, CRB1, PSEN1, NFE2L2, CDKL3, SLC22A13, OGDH, AFTPH, RARA, RAB11FIP4, FGF20, PCSK5, CSRP1, ZNF365, TRIM32, PML, ERCC2, COTL1, RAD21, UCK2, FLT3, LTK, WNT7B
